Paper: PMC13564461
Source: Rummagene, which extracts columns of genes from supplementary tables. Genes are given as human symbols even where the study used another organism, and not in the table's order.

Column: v1.xml-Table_2-P-value
Genes (23): ACVR2B ARHGAP18 ARHGDIG AXIN1 CA10 CETN3 DECR2 EXOG GLRX HEPHL1 IGFBP5 LAMA2 MRPL28 NAV1 NME4 PANX1 PDIA2 PGAP6 RGS11 RHOBTB3 RIMS2 VWA8 XYLB

Column: Table_1.xlsx-Supplementary_Table_S1-Unnamed_11
Genes (20): ACVR2B ARHGAP18 ARHGDIG AXIN1 CA10 CETN3 DECR2 EXOG HEPHL1 LAMA2 MAX MRPL28 NAV1 NME4 PANX1 PDIA2 RGS11 RHOBTB3 RIMS2 XYLB

Column: Table_1.xlsx-Supplementary_Table_S2-Unnamed_12
Genes (12): ACVR2B ARHGDIG AXIN1 DECR2 HEPHL1 LAMA2 MAX MRPL28 NME4 PANX1 RIMS2 XYLB
